Paper: PMC7469390
Gene lists read by software from the paper's tables and supplementary files (Rummagene). Names were converted to human gene symbols, whatever the organism studied; row order is not kept.

Column: ao0c02618.nxml--Unnamed_0; ao0c02618.nxml--formulation_code
Caption: design was established to prepare 12 different formulations of PE-loaded SLNs as shown in **Table 4**  Formulations Composition of Solid Lipid Nanoparticles Loaded with Pomegranate Extract as Suggested by Plackett–Burman DesignF1F2F3F4F5F6F7F8F9F10F11F12
Genes (10): F7 ATP5PF F9 F10 F8 F3 F5 F12 F11 F2
